Paper: PMC3348545 (part 8 of 8)
Source: Rummagene, which extracts columns of genes from supplementary tables. Genes are given as human symbols even where the study used another organism, and not in the table's order.

Column: NIHMS263168-supplement-3.pdf-399-ZNF606
Caption: genes in WM262 cells, whereas there is minimal binding in WM451Lu cells (Fig. 3c, **Supplementary Tables 1**)
Genes (42): A1BG, ADCYAP1, CETN1, CHMP2A, CLUL1, COLEC12, DLGAP1, EMILIN2, ENOSF1, EPB41L3, L3MBTL4, LPIN2, METTL4, MYOM1, MZF1, NDC80, RPS5, SLC27A5, SMCHD1, TGIF1, THOC1, TRIM28, TYMS, UBE2M, USP14, YES1, ZBTB14, ZBTB45, ZNF132, ZNF135, ZNF274, ZNF324, ZNF324B, ZNF329, ZNF446, ZNF497, ZNF544, ZNF584, ZNF8, ZSCAN1, ZSCAN18, ZSCAN22

Column: NIHMS263168-supplement-3.pdf-400-ARHGAP28
Caption: genes in WM262 cells, whereas there is minimal binding in WM451Lu cells (Fig. 3c, **Supplementary Tables 1**)
Genes (45): ABHD3, AFG3L2, ANKRD12, APCDD1, ARHGAP28, CEP192, CEP76, CHMP1B, CIDEA, CTAGE1, ESCO1, GATA6, GNAL, IMPA2, LAMA1, LDLRAD4, LRRC30, MC2R, MC5R, MIB1, MIMS1, MPPE1, MTCL1, NAPG, NDUFV2, PIEZO2, PPP4R1, PRELID3A, PSMG2, PTPN2, PTPRM, RAB12, RAB31, RALBP1, RBBP8, RNMT, ROCK1, SEH1L, SNRPD1, SPIRE1, TUBB6, TWSG1, TXNDC2, VAPA, ZNF519

Column: NIHMS263168-supplement-3.pdf-401-RBBP8
Caption: genes in WM262 cells, whereas there is minimal binding in WM451Lu cells (Fig. 3c, **Supplementary Tables 1**)
Genes (40): ANKRD29, AQP4, ASXL3, B4GALT6, CABLES1, CABYR, CCDC178, CDH2, CHST9, DSC1, DSC2, DSC3, DSG1, DSG2, DSG3, DSG4, DTNA, GAREM1, HRH4, IMPACT, KCTD1, KLHL14, LAMA3, MEP1B, NOL4, NPC1, OSBPL1A, PSMA8, RIOK3, RMC1, RNF125, RNF138, SLC25A52, SLC35D4, SS18, TAF4B, TRAPPC8, TTC39C, TTR, ZNF521

Column: NIHMS263168-supplement-3.pdf-402-MAPRE2
Caption: genes in WM262 cells, whereas there is minimal binding in WM451Lu cells (Fig. 3c, **Supplementary Tables 1**)
Genes (46): ACAA2, ARK2C, ARK2N, ATP5F1A, C18orf21, C18orf32, CELF4, CFAP53, CTIF, DYM, ELOA2, ELP2, EPG5, FHOD3, GALNT1, HAUS1, HDHD2, IER3IP1, INO80C, KATNAL2, KIAA1328, LIPG, MBD1, MOCOS, MYO5B, PIAS2, PIK3C3, PSTPIP2, RIT2, RPL17, RPRD1A, SETBP1, SIGLEC15, SLC14A1, SLC14A2, SLC39A6, SMAD2, SMAD7, ST8SIA5, SYT4, TPGS2, ZBTB7C, ZNF24, ZNF396, ZNF397, ZSCAN30

Column: NIHMS263168-supplement-3.pdf-403-MBD1
Caption: genes in WM262 cells, whereas there is minimal binding in WM451Lu cells (Fig. 3c, **Supplementary Tables 1**)
Genes (48): ALPK2, ATP8B1, BCL2, C18orf54, CCBE1, CCDC68, CDH20, CPLX4, CXXC1, DCC, DYNAP, ELAC1, FECH, GRP, KDSR, LMAN1, MALT1, MAPK4, MBD1, MBD2, MC4R, ME2, MEX3C, MRO, NARS1, NEDD4L, ONECUT2, PHLPP1, PIGN, PMAIP1, POLI, RAB27B, RAX, RELCH, RNF152, SEC11C, SERPINB5, SKA1, SMAD4, ST8SIA3, STARD6, TCF4, TNFRSF11A, TXNL1, VPS4B, WDR7, ZCCHC2, ZNF532

Column: NIHMS263168-supplement-3.pdf-404-SERPINB12
Caption: genes in WM262 cells, whereas there is minimal binding in WM451Lu cells (Fig. 3c, **Supplementary Tables 1**)
Genes (46): ADNP2, ATP9B, CBLN2, CCDC102B, CD226, CDH19, CDH7, CNDP1, CNDP2, CTDP1, CYB5A, DIPK1C, DOK6, DSEL, FBXO15, GALR1, HMSD, KCNG2, KRTAP4-11, KRTAP4-12, MBP, NETO1, NFATC1, PARD6G, PTGR3, RBFA, RTTN, SALL3, SERPINB10, SERPINB11, SERPINB13, SERPINB2, SERPINB3, SERPINB4, SERPINB7, SERPINB8, SLC66A2, SMIM21, SOCS6, TIMM21, TMX3, TSHZ1, TXNL4A, ZNF236, ZNF407, ZNF516

Column: NIHMS263168-supplement-3.pdf-405-KRTAP4-7
Caption: genes in WM262 cells, whereas there is minimal binding in WM451Lu cells (Fig. 3c, **Supplementary Tables 1**)
Genes (35): ANAPC11, CCL3L1, CCL3L3, CCL4L1, CCL4L2, CCR2, CCR5, CCRL2, DGAT1, DOC2B, GCGR, HGD, KPNA2, KRT39, KRT40, KRTAP1-1, KRTAP1-3, KRTAP1-5, KRTAP2-1, KRTAP2-4, KRTAP3-1, KRTAP3-2, KRTAP3-3, MAFG, NDUFB4, NPB, P4HB, PCYT2, PYCR1, SCRT1, SIRT7, TBC1D3, TBC1D3B, TBC1D3C, TMEM106A

Column: NIHMS263168-supplement-3.pdf-896-Gene_Name
Caption: genes in WM262 cells, whereas there is minimal binding in WM451Lu cells (Fig. 3c, **Supplementary Tables 1**)
Genes (95): ABCD4, ACOT9, ADAM11, AKIP1, ALKBH6, ARL9, ASPM, AVPR2, BBS5, BCL2A1, BDH1, C10orf90, CCDC81, CCNY, CD109, CD83, CEBPG, CEP43, COA4, CORO2A, CRNKL1, DAPK2, DEFA1, DEFA3, DGKI, DIPK1A, DYNAP, EIF3J, ESR2, FAM114A1, GSTA4, H4C16, H4C4, HIBADH, HMBOX1, HP1BP3, IFRD2, IFT38, INTS7, KIF1A, KIF9, KRABD2, LAMP2, LEAP2, LGTN, LINGO2, LSAMP, MANBA, MBD1, MCRS1, MED16, MRPL16, MRS2, MTIF3, NAPG, NCAM1, NECTIN3, NREP, NSMCE1, NUDT1, PALB2, PARP2, PEMT, PHLDA1, PHLDB1, PIK3R1, POU4F2, PPY, PRELID3A, PROZ, PTPRM, QPCT, RENBP, RMDN1, SCPEP1, SHTN1, SLC16A13, SMYD3, SRL, STMN4, STOML3, STX10, SUCLG2, SYP, TASOR, TINF2, TMEM50A, TNFAIP1, TRAK1, TTC3, TUSC3, TYW2, U2SURP, ZDHHC2, ZFYVE16

Column: NIHMS263168-supplement-3.pdf-897-CTSL1
Caption: genes in WM262 cells, whereas there is minimal binding in WM451Lu cells (Fig. 3c, **Supplementary Tables 1**)
Genes (95): ABHD17C, ABRA, ADAM17, APOA5, ARHGAP45, ATG12, ATM, B3GNT4, BPHL, BRCA1, BTBD10, C1orf162, CA8, CCL2, CD68, CD93, CDCA3, CEP95, COL6A3, COMMD10, COMMD3, CPQ, CTSK, DARS2, DBNDD1, DEFB127, DNAJB2, DNM1L, EGR3, FAM120AOS, FRMD6, FRMPD4, GPR61, GPSM2, H3C1, HCCS, HPS3, ICAM1, INSR, ITPKB, IVNS1ABP, KANSL2, KLHDC2, KLK3, KRTAP5-8, LAMA1, LAMC1, LMNTD1, LRRC8E, LYPLA1, LYSMD1, MAP4K2, MPST, MRTFA, MTHFD1, MYL6B, MYO10, NIP7, OGT, OR2A2, PLCL2, PLOD2, POGLUT1, PPEF1, PRKCE, PYDC1, RAB40A, RIPK2, RPRM, RSL1D1, RTL9, SERPINA12, SGCE, SLFN11, SNRPD1, SNX25, SPICE1, SPIRE1, SPTAN1, SPTB, ST6GAL1, TES, TFPI2, TGFA, TIMELESS, TMEM17, TSLIG3B, TTLL11, WNT8B, WWTR1, ZFAND5, ZNF184, ZNF200, ZNF74, ZSWIM4

Column: NIHMS263168-supplement-3.pdf-898-ARFGEF2
Caption: genes in WM262 cells, whereas there is minimal binding in WM451Lu cells (Fig. 3c, **Supplementary Tables 1**)
Genes (98): ADGRG3, ARL5B, ATP7B, BBX, BCL7C, BEST1, BTNL3, C1QC, CACNA1S, CD58, CDH19, CDKN2B, CEP57L1, CHCHD2, CHORDC1, CITED1, CKAP2L, CLDN1, CNGA4, CPA4, DCD, DEPP1, DHPS, DOCK10, DUS1L, EDEM2, EPHA3, EZH2, F2RL1, FANCL, FCHSD2, FKBP2, FOS, GMEB2, GPRC5D, GULP1, H1-3, HBEGF, HEBP1, HSPA4L, IGFBP5, IL12A, IL1R1, ITGB3, ITIH6, KCNAB1, KCNJ2, KIF15, KIFAP3, KRT77, LDB1, LXN, MAOA, MED11, MOGAT1, MPC1, NAA30, NEK1, NRM, PARP8, PEX11B, PHF3, PIM2, POLA2, POPDC3, PPP1CC, PRIMPOL, PTHLH, PVRIG, RASSF3, RHOBTB1, RORB, S100B, SCAMP1, SCNN1G, SCP2, SERPINB2, SHH, SIGLEC7, SLC38A10, SLX4, SMIM14, SOS2, SRSF3, STARD6, SULT1C2, SYNPR, TEX13B, THAP10, TMEM108, TMEM67, TXN, USP43, WDR5B, ZBTB4, ZNF234, ZNF37A, ZSCAN22

Column: NIHMS263168-supplement-3.pdf-899-CCDC114
Caption: genes in WM262 cells, whereas there is minimal binding in WM451Lu cells (Fig. 3c, **Supplementary Tables 1**)
Genes (95): ACRBP, ARMC12, BICC1, C21orf91, C3AR1, CA2, CD47, CD59, CDK5RAP2, CDSN, CEP70, CHST2, CIPC, CLU, CNGA3, CNTRL, CPD, CPM, CPVL, DBH, DET1, DIS3, DLD, DNASE1L2, DYNLT1, ECI2, FAHD2A, FBP1, FEM1A, FXYD3, FYCO1, GDF11, GFM1, GNLY, H1-2, H2AC4, H2AC6, HMGCR, HORMAD1, ID3, IRF2BP2, KIAA1586, KRT23, LCTL, LENEP, LIPE, LY6G5C, MAT2A, MRPL14, MYBL1, MYRIP, NAE1, NCF2, NCR2, NEUROG3, NIN, NLRP3, NOX5, OR10H5, OR1L4, OR5AS1, OTULINL, OVGP1, OXSM, P4HA1, PANX1, PDGFRB, PHF11, PPFIA3, PRELID2, PRR11, RHNO1, RNASE1, RNASEH2A, ROBO4, RRAD, SETDB1, SH3BP4, SLC25A3, SLC38A6, SLC39A11, SLC39A6, SLC39A8, SMOC2, SPESP1, TEP1, TIMM50, TMED4, TPD52, TUBG2, VAV3, VIP, WFDC10B, ZCCHC9, ZNF117

Column: NIHMS263168-supplement-3.pdf-900-PITPNC1
Caption: genes in WM262 cells, whereas there is minimal binding in WM451Lu cells (Fig. 3c, **Supplementary Tables 1**)
Genes (96): ACAD9, ACTL7B, ADRA1D, APCDD1L, APOD, ASB8, ATAD2, ATPAF1, B3GALNT1, B3GNT2, B4GALT6, C1orf54, CDHR5, CEP85L, CHMP1A, CLCF1, CNTROB, COA1, CRB1, CUEDC2, CYP46A1, DGAT1, DUSP5, EEF1AKMT3, ENDOD1, ERLIN2, ETFRF1, FAM110A, FAM149A, FAM47C, FGL1, FKBP7, FOXS1, H2AC12, HDX, HEATR4, HOMEZ, IGSF11, IL9R, IMPACT, IRAK4, JAG2, KLKB1, LYVE1, MAGED2, MCFD2, MLIP, MSMO1, MT1H, NNT, NOX3, NRCAM, NSMAF, NYAP1, OR1E2, ORC2, PAK4, PARD6B, PCDH17, PDCL3, PECR, PIP4K2B, PLEKHF1, PLP1, PLXNA4, PMCH, PPIL2, PPIP5K2, PPM1H, PRDM11, PTAFR, PTGER4, PUS7L, RPN2, RRAS2, RSF1, SAT1, SCCPDH, SDCCAG8, SERPINA10, SLC26A2, SMARCC2, SMYD2, SNRPB2, SRSF1, TAF13, TDRD3, TMEM98, TSEN34, TTLL8, USH1C, WBP2, WDR76, ZNF367, ZNF92, ZNF99

Column: NIHMS263168-supplement-3.pdf-901-SORL1
Caption: genes in WM262 cells, whereas there is minimal binding in WM451Lu cells (Fig. 3c, **Supplementary Tables 1**)
Genes (95): AASS, ACAA2, ACADSB, ANKRD17, ANKRD27, ARHGAP21, ARHGEF25, ARRDC4, BCAR3, BCL2L13, BORA, BPI, C1orf53, CARD11, CARHSP1, CD5, CDC25A, CEP41, CFAP20DC, CFDP1, CHML, COPS7B, CRIP2, CROT, DIP2C, ECPAS, EIF4EBP1, ENOSF1, ERBB3, EYA1, FAF1, FCSK, FN3K, GDI2, GLT8D2, GPRC5A, GSTK1, H2AC8, HELT, HMGCS1, IDH3G, IDI2, INTS14, IRF2BPL, IRX5, KLF10, KLF5, KLHDC7B, KPNA2, KRTAP6-2, KYNU, LRTM2, LUM, MAGEC1, MLH3, MRPS16, MTERF2, NADK, NTHL1, OSBPL9, PCK2, PFKFB3, PIR, PLAA, PLAAT4, PPP1R35, PRKAB1, PTGES2, RAB40C, RAB5A, RBIS, RCN2, RGS2, RNASEH2B, RRAGD, RUFY3, SAMM50, SH3PXD2A, SIGLEC5, SLC25A6, SLC45A2, SLFN12, SNX14, SPO11, ST6GALNAC6, STAMBP, TDRP, TLX3, TNP1, TRIM15, TUBA1C, VEGFC, VRK3, WFDC8, ZC3HC1

Column: NIHMS263168-supplement-3.pdf-902-ARF6
Caption: genes in WM262 cells, whereas there is minimal binding in WM451Lu cells (Fig. 3c, **Supplementary Tables 1**)
Genes (96): ACAT2, ADCY1, ADD3, ATP2B1, ATRAID, AXDND1, BARD1, C2CD2, CBX5, CDC16, CH25H, CLVS1, CRHR2, CTSV, DFFA, DKK1, DMXL1, DMXL2, DNMT1, DPF2, EHD4, EIF4E3, EIF6, EREG, ERO1A, FAHD2B, FAM117A, FOSL2, FPGT, GALNT3, GGH, GRK7, GSN, GTPBP2, GUCA2A, H3C3, HERPUD1, IDH3A, IL17B, ITGB4, KHDRBS3, KXD1, LAMA2, LCN2, LEMD3, LONP2, MAPK3, MBTD1, MED13, MGAT5, MMP20, MRPS28, MYO1D, NDRG3, NEFM, NFE2, NFE2L3, NUP43, OGDHL, OR11H4, OXCT1, P4HA3, PABPC5, PAPOLG, PDE3B, PDIA4, PIP4K2A, PLA2G4D, PRKG2, PRR7, RAD18, RCBTB1, RNF126, RNF144A, ROCK2, RPL39L, RPS6KB1, SCFD2, SCRN1, SETDB2, SGSM2, SH3PXD2B, SIRT1, SNAPC1, SPC24, SYT7, TMEM102, TMEM171, TNR, TSLP, UBB, UEVLD, WDR41, WDR77, YIPF6, ZNF213

Column: NIHMS263168-supplement-3.pdf-903-CAMK2D
Caption: genes in WM262 cells, whereas there is minimal binding in WM451Lu cells (Fig. 3c, **Supplementary Tables 1**)
Genes (97): ADGRG6, ANAPC15, ANTXR1, AP1S3, ARID5B, C11orf65, CAMSAP1, CCDC181, CCDC43, CD99L2, CDK13, CNST, CRYBA1, CXCL8, DDX17, DDX5, DHX36, ERRFI1, ETFB, FMNL2, FRRS1, FTHL17, GALNT12, GFPT1, GHSR, GM2A, GPN3, GPR37, GRK3, HASPIN, HINT3, HPS4, IDI1, IMPG2, INHBC, JAK2, KCNN2, KLF13, LRIF1, LSM7, MAGED1, MAP2K5, MBD4, MBNL2, MDH1, METTL1, MGME1, MX2, NDUFS2, NMRAL1, NRG3, OR51G2, OR7D4, OSGEPL1, OXNAD1, P2RX2, PARP14, PCGF1, PCGF3, PFKFB2, PHF7, PIGB, PLSCR1, PPARA, PPM1D, PRELP, PRPS1, PSMB7, PTPRJ, RARG, RDH10, RNF130, SELENOH, SEMA6A, SLC35E1, SLC6A15, SRPK2, STIL, STK32B, STRIP1, TFB1M, TIGAR, TIMM8B, TM4SF1, TMEM145, TMEM164, TMEM243, TMEM33, TMSB4X, TNIK, TTLL4, UBTD2, UNC93A, UST, WNK3, ZNF160, ZNHIT3

Column: NIHMS263168-supplement-3.pdf-904-PRKAB2
Caption: genes in WM262 cells, whereas there is minimal binding in WM451Lu cells (Fig. 3c, **Supplementary Tables 1**)
Genes (95): ADAM23, AGO4, ARF4, ATG4D, ATP6V0A1, ATP6V0D2, BTN3A2, C8G, CAPN2, CCDC77, CCNE1, CFAP61, CHMP2A, COG6, CST1, CSTPP1, DBNL, DENND2D, DIP2B, DNPH1, DPEP2, DZIP1, ECM1, EPDR1, FIG4, FIGNL1, FNIP2, GATA3, GLA, H3C10, H4C13, H4C2, HMCN1, HPDL, IFT81, IRF1, ITGBL1, KDF1, KIAA0319, KIAA1143, KRT18, LRMDA, LRP8, LSM4, MB21D2, MDGA1, MELTF, METRNL, MGRN1, MTR, NSD3, NSDHL, OR4D6, PARP9, PKD1L1, PLA2G3, PLCB3, POFUT3, PPIF, PRICKLE1, PRP4K, RNF175, ROPN1, ROPN1B, RPS20, SLC44A1, SLC66A3, SMIM7, SNCA, SP3, SPAG7, STRA6, TBC1D14, TBC1D5, TFAP2D, TM4SF20, TMEM123, TMEM237, TMEM9B, TMSB10, TMTC1, TMTC4, TNFAIP8, TPD52L2, TSLIG2, USH2A, VWA8, WDR26, WDR31, ZBTB1, ZBTB10, ZCCHC8, ZNF57, ZNF658, ZNF740

Column: NIHMS263168-supplement-3.pdf-905-MAN2B2
Caption: genes in WM262 cells, whereas there is minimal binding in WM451Lu cells (Fig. 3c, **Supplementary Tables 1**)
Genes (98): ABCC10, AEBP1, AFTPH, AGTR2, ANAPC4, ANGPTL2, ARF1, ASIP, BMPER, BRAP, C2CD4B, CACNG7, CADM4, CCDC28A, CCNB1, CIB3, CIT, COA6, CTSB, DCTN5, DDAH1, EDNRB, EML3, ERCC6L, ETS1, FANCG, GABRG1, GAPDHS, GINM1, GLS, GPC6, GRAMD4, GSTZ1, H2AC13, H4C6, HDGFL1, IRX3, JARID2, KCNJ14, KCNMB1, KDM7A, KPTN, KRTAP9-4, KRTAP9-8, KRTAP9-9, LHFPL3, MAP1LC3B, METTL6, MLANA, MRPS14, MYO1E, NCAPD3, NFKBIZ, NHLRC2, NIPSNAP3A, NKX3-1, NNMT, NOAZFP, OAF, OLFML2B, OPN1MW2, OR3A3, PAM, PCCA, PCED1A, PCTP, PIMREG, PPFIBP2, RAD51B, RCCD1, RHOBTB3, RHOT1, ROPN1L, RRAGC, RRP36, RUBCNL, SEMA3E, SIRPA, SLC10A3, SP8, STX17, STX1A, TBC1D8, TENT5A, TM9SF4, TMEM88, TRAF3IP2, TRIB3, TTC19, TXNIP, UACA, UBE2L6, UPP1, USP50, ZC3H14, ZMYM2, ZNF280D, ZNF563

Column: NIHMS263168-supplement-3.pdf-906-POLR3F
Caption: genes in WM262 cells, whereas there is minimal binding in WM451Lu cells (Fig. 3c, **Supplementary Tables 1**)
Genes (98): ABCA3, ABCB7, ABHD16B, ABHD3, ADH1A, AHDC1, AKAP1, ALDH5A1, ARGLU1, BCAS4, BCKDHB, BNC2, BRINP2, CDCA2, CDH26, CEP128, CFAP107, CNPY4, COA3, CRK, CTSS, DDX43, DECR2, DLL1, DYNLT3, EGLN3, EHBP1, ENTPD4, F13A1, FBXO30, FRMD4A, FSCN2, GALT, GBA1, GPATCH11, GTF3A, HACL1, HEMK2, HSPB8, IFI16, IFI30, IQGAP3, KIAA0408, KNSTRN, KRT73, LAMB1, LANCL1, LARP4, LASP1, LBH, LRFN1, LSM5, MBOAT1, METTL17, MKLN1, MPP2, MTCL2, MTCL3, MTCP1, NANS, NEDD9, NFKBIE, NT5DC1, NUDT9, OAT, OR9I1, PARD6G, PCDH7, PDGFD, PDS5B, PLA1A, PLAC1, PRAME, PRSS53, PSD3, PSMG1, RAB29, RBM26, RBM45, ROBO1, RSU1, SAMD4A, SERPINB6, SETMAR, SNX19, SOWAHC, STX2, STXBP5, SUSD5, SYTL2, TCF19, TMEM163, TXLNB, UBE3D, UQCRC2, VGLL2, ZNF334, ZZZ3

Column: NIHMS263168-supplement-3.pdf-907-FAM20B
Caption: genes in WM262 cells, whereas there is minimal binding in WM451Lu cells (Fig. 3c, **Supplementary Tables 1**)
Genes (98): AHCY, AOC2, APEH, ARHGEF1, ARRDC3, ASTE1, B3GNT7, BCLAF3, BIN3, BPIFA2, C1orf21, CALCOCO2, CAMK2A, CAP2, CARS2, CCN2, CCR10, CDK4, CGN, CHD1L, CKAP4, CLCC1, CLEC3B, COA5, COX7C, CSF3, CTSZ, DDOST, DDX54, DENND3, DHRS7, DHX32, DNAJC12, DSG4, EMC10, EMILIN2, EML2, EXOC2, FASTK, FEM1C, GALNT11, GARIN5A, GOLM1, GPC1, GPD2, GPR158, HECTD2, HGS, HIVEP3, HLX, HOMER1, HPS5, HSD11B1L, IER2, ITGB8, KCNB1, KCTD8, MITF, MPPED2, MRPL53, NDUFV2, NMT2, NT5C1A, NUBPL, OSBP, PAK5, PARP4, PAX9, PCBP4, PI3, PPP1R27, PRKAR1A, PSMA1, PSMB1, PSMB4, RAET1L, SAMD5, SERPINA4, SFXN4, SLC23A2, SLC4A1AP, SLFN5, SPRING1, SRPX, ST3GAL5, ST6GALNAC3, STK32A, SUSD6, TBC1D16, THRSP, TMEM190, TRIM36, TTR, TULP4, UTP6, VCP, ZNF205, ZNF607

Column: NIHMS263168-supplement-3.pdf-908-KBTBD8
Caption: genes in WM262 cells, whereas there is minimal binding in WM451Lu cells (Fig. 3c, **Supplementary Tables 1**)
Genes (97): AHR, ANKH, ANKZF1, ARMH3, ASCL4, BLVRB, C11orf24, C2orf15, CCDC14, CFAP36, CFAP95, CINP, CLTA, CYP4A11, DPYSL5, DRP2, EGR2, EHD3, EMD, F11R, FARP1, FASLG, FOLH1, GBX2, GEMIN6, GFI1B, GNS, GPHN, GPR152, H2BC13, H3C2, HES6, HOXD13, HSD17B7, HSDL2, HSP90AB1, HSPA9, IL18, ING5, KIF14, LRRC8D, LTBR, MANSC1, MAP3K12, MED26, MSRA, MYO9B, NARS2, NGLY1, OSBPL1A, OTUB2, PABIR2, PARP16, PCF11, PFDN6, PLCG1, PNMT, PNPLA4, PON2, PPM1K, PRDM7, PTPN5, RBBP5, RNF145, RSRC1, SCMH1, SCT, SH2D1A, SH3BP2, SLC2A9, SLC43A2, SLX1A, SLX1B, SMARCB1, SMPD1, SNAI2, SNAP23, SNAPC3, SOX8, SPATA32, SRRD, STAT2, SULT1A3, SULT1A4, SYNE4, TBC1D10B, TBX19, THADA, TMEM106B, TNFSF9, TRPV4, TYROBP, UBE2E2, USP9Y, ZFP42, ZNF34, ZNF697

Column: NIHMS263168-supplement-3.pdf-909-CD300LG
Caption: genes in WM262 cells, whereas there is minimal binding in WM451Lu cells (Fig. 3c, **Supplementary Tables 1**)
Genes (98): ADGRG1, ADPRHL1, ALG10, ALG10B, ANAPC16, AP3M1, APLN, ARHGAP32, ATG10, BTNL8, C21orf58, CACNA1I, CCDC125, CCDC137, CCN4, CDX4, CEACAM3, CEP72, CIAO3, COL4A3, COX14, CPSF4, CSF2RB, CTTN, DCT, DNAH11, DNAI2, DPP6, DYNLT5, EIF4E1B, ENPP5, EVPL, EYA3, EYA4, FNBP1L, FRMD5, FTL, G0S2, GCK, GP6, GPRIN3, GXYLT2, H1-5, HEATR6, KCNJ8, KNCN, LCN12, LGALS3, LYRM7, MAB21L3, MAML2, MAP2, MPDU1, MPDZ, MRPS7, NAA50, NDUFB8, NR1D1, NUDCD3, P4HB, PAPSS2, PDHB, PDIA5, PGAP4, PGS1, PITX3, PLEKHG4, PNMA5, POGLUT2, PPP1R1C, PRF1, PROSER3, PRPS1L1, PRPSAP1, PRSS38, RAB5B, RBL2, RBM12B, RTP2, SDCBP, SEC61A2, SERPINF2, SESN3, SIRT5, SPOCD1, STX7, TFDP3, TFG, THRA, TMEM106A, TMEM229B, TPTE, TSPEAR, WDSUB1, YTHDF1, ZC3H12C, ZNF106, ZNF273

Column: NIHMS263168-supplement-3.pdf-910-MLLT11
Caption: genes in WM262 cells, whereas there is minimal binding in WM451Lu cells (Fig. 3c, **Supplementary Tables 1**)
Genes (97): ACBD6, ADCY3, AKNA, AKT2, ANKRD44, AP5S1, ARMC5, ARMCX3, ASAH1, ATP1B3, BCHE, BDKRB1, BDP1, BLVRA, BNIPL, BOLA1, CCDC171, CCNB2, CD151, CEACAM5, CILK1, COX15, CRY1, CRYL1, CRYZL1, CUX2, CYB5A, DAPK1, DCPS, DEFB131A, DEK, DENND4A, DIAPH2, DYSF, EPM2AIP1, EPRS1, ETF1, FBXL4, GADD45A, GHR, GNPTAB, GPM6B, GTF2E2, GYG2, H4C11, H4C12, HIBCH, HSPA12B, HSPBAP1, HUS1, KIF3C, KIN, LIG3, LIMA1, LSR, LYZL6, MCHR1, MDM2, MIGA1, MMP25, MRPS6, MST1R, NIF3L1, OIT3, OR10H1, PAQR6, PLCB4, PRICKLE2, PRKAG3, PRKX, PTER, PUM2, RAB12, RAB27A, RAB8B, RABAC1, RASA2, RBBP7, RBM24, RYBP, SCARB2, SCN3A, SCRN3, SLC35F2, SNIP1, SPDL1, SPMIP9, SQLE, THBS1, THNSL1, TM7SF3, TOP2A, UMPS, UROD, VPREB1, WIPI1, ZNF521

Column: NIHMS263168-supplement-3.pdf-911-MRPL1
Caption: genes in WM262 cells, whereas there is minimal binding in WM451Lu cells (Fig. 3c, **Supplementary Tables 1**)
Genes (98): AADAT, ACKR1, ACTR1B, AJUBA, ALG2, AREG, ARMC1, ATP9B, BAG1, BAMBI, BTG1, C20orf96, CASP2, CCDC150, CDC6, CFAP74, COASY, CPED1, CRIM1, CSPG4, CYP26C1, CZIB, DEFA5, DPP7, EIF5A2, ETHE1, FAABTP, FCN2, FREM2, GLIPR1L1, GNRHR, GPR25, HOXB7, HPN, IFI44, ILDR1, KIF18A, KIF26A, KRTAP5-6, LCE1E, LSM1, LY9, MAGI1, MAP4K5, MCOLN2, ME1, MET, MGST1, MLPH, MMS19, MNT, MRPL2, MSTO1, MTAP, MTHFS, NEU3, NSMCE4A, PATJ, PCCB, PEBP4, PIN4, PLEKHA4, PLEKHA6, POLR1E, PPM1E, PPP1R14C, PPP2R2B, PRKAG2, PRRG2, RAB23, RFPL4B, RLBP1, RNF128, RTF1, SALL1, SFTPB, SHANK1, SHCBP1, SLC38A11, SLC5A1, SLC5A3, SMARCD1, SNX27, SORD, SPEG, STC1, TBC1D1, TBC1D7, TMOD2, TPP2, TRPC1, TRPM8, TWSG1, UBASH3B, VAMP5, YPEL2, ZHX3, ZNF284

Column: NIHMS263168-supplement-3.pdf-912-PDE5A
Caption: genes in WM262 cells, whereas there is minimal binding in WM451Lu cells (Fig. 3c, **Supplementary Tables 1**)
Genes (97): ALG13, ANXA2, ARFIP1, ARV1, ASXL1, ATRN, BCKDK, BEX3, C6, CASP3, CASP9, CCPG1, CCT8, COL19A1, CSMD1, CSPG5, CYP27A1, DBP, DDX19B, DEPDC1B, DMPK, DNAH5, DNAI4, ENTHD1, ERBIN, ERICH3, FBXL3, FKBP15, FZD1, GAB2, GATAD1, GDF15, GMPPA, H4C3, HIPK2, HLA-DOA, HSD3B7, IFT43, IFT88, IGFL1, IL24, IL31, IRS1, ITGB1BP1, KCTD14, KIAA1217, KLHL11, LRRTM4, LTO1, MAP3K6, MRPL49, MYOZ1, NOD1, NR2C1, NR4A3, OR1Q1, OR51V1, PDK3, PIGK, PIK3C2A, PMP2, POLE2, POP5, PROM2, PROS1, PRPF3, PSMB3, PSME3, PSRC1, PTTG1IP, RBM34, RBM5, RIPK3, RPL30, SASH1, SDHB, SESTD1, SLC16A7, SLC24A4, SLC26A4, SNAPC5, SPATS1, TAF11, TALDO1, TEX10, THSD7A, TIGD2, TMCO6, TMEM236, TPP1, TRAPPC12, TRAPPC6A, TRMT11, UNG, UQCC2, WASHC3, ZNF532

Column: NIHMS263168-supplement-3.pdf-913-PSAP
Caption: genes in WM262 cells, whereas there is minimal binding in WM451Lu cells (Fig. 3c, **Supplementary Tables 1**)
Genes (97): ALDH3A2, AMPH, AMZ2, AP1B1, ARCN1, ARRB2, ATP5PD, BTN2A2, C3orf22, C9orf72, CHN2, COL4A5, CPO, CRISPLD2, CXCL1, DCLRE1B, DCXR, DDX3X, DDX3Y, DLG4, DNA2, DUSP10, E2F1, EZH1, FCGR2C, FGR, FILIP1, GH2, GTF2IRD1, HPCAL1, HRAS, IL12RB2, IL2RA, JPH1, KIF12, KLHL27, LARGE1, LSM11, LY96, MAN1A1, MICU2, MRPS27, MTURN, NAV1, NCKAP1L, NFS1, OR13F1, PCSK6, PDE4B, POLB, POLD4, PRKD3, PRR30, RAB3IP, RANBP17, RFX5, RGS17, RIF1, RIMS4, RMI1, RNASE7, RNF10, RNF113B, RPS8, SAMSN1, SDSL, SERPINA5, SERPINB8, SGO2, SIRT6, SLC67A2, SOAT1, SPHK1, STARD10, SYDE2, TAC1, TBC1D21, TBL1Y, TFAP2A, TLCD1, TM9SF2, TMEM126B, TNFSF11, TOB1, TOR1A, UBE2G2, UBTD1, VKORC1, VPS36, XRCC1, ZBTB2, ZFR, ZNF141, ZNF174, ZNF280C, ZNF608, ZNF669

Column: NIHMS263168-supplement-3.pdf-914-ITPR2
Caption: genes in WM262 cells, whereas there is minimal binding in WM451Lu cells (Fig. 3c, **Supplementary Tables 1**)
Genes (97): ACSBG1, AKAP8L, ALAS2, ANGPTL4, ARMCX2, ASIC4, AUTS2, BATF3, BECN1, CHEK2, CKLF, CMTM1, CRYM, CRYZ, CYBC1, DHCR24, DNAAF19, DNAJB8, DTX3, EEF2K, EIF4G3, ENO2, ENPP2, EVA1C, EXT2, GPR179, H4C9, HIVEP2, HOXD10, HSPA4, IBA57, IL1RAP, IL4, KIF20A, LAT2, LATS2, LMBRD1, LRBA, MAP7, MGAT3, MICU3, MMRN2, MSI2, MSN, MTRF1, MTSS1, MXD1, NLN, NRG4, NT5E, NUCB1, OSR2, OTUD7B, PDGFRL, PDK2, PICK1, PITHD1, PLD3, PNRC2, PPP2R2D, PRNP, PRPH, RAB3A, RABL2A, RABL2B, RAP2B, RBP5, RDM1, RILPL1, RPS9, RRN3, RTN2, RTN4R, RTTN, SAA4, SAP18, SC5D, SFT2D3, SLC25A12, SLC30A1, SLTM, SPARC, TLNRD1, TMEM203, TMEM256, TOMM22, TTL, TVP23B, USE1, USP51, VANGL1, VCPIP1, VPS41, ZDHHC7, ZNF267, ZNF79, ZNF80

Column: NIHMS263168-supplement-3.pdf-915-ERMP1
Caption: genes in WM262 cells, whereas there is minimal binding in WM451Lu cells (Fig. 3c, **Supplementary Tables 1**)
Genes (98): ADAMTS5, ASPH, ATP10A, ATP13A5, CACHD1, CD9, CFAP68, CHST4, COL9A3, COMMD2, CTPS1, DIAPH1, DMWD, DRC5, DUSP22, EHD1, EIF4E, ERG, FAM217B, FAM222B, FOXN3, FST, GABRA5, GALNT2, GART, GMDS, GPR6, GUCY2F, H2BC17, HADHA, HEXIM1, HTR1B, INSM1, IRAG1, IRAK1, KCNIP1, KDR, KIF16B, KYAT3, LDLRAD1, MAPKBP1, MED17, MOCS2, MPZL1, MRM3, MTARC2, MXI1, MYO5A, NDUFA2, NLRP6, NTRK1, NUDT7, NXPE3, OR1A2, OR8D2, PEX19, PHC1, PRKD1, PRKRIP1, PVR, PYCARD, RASA3, REEP3, RHOB, RIOK3, RPS6KA2, RSRC2, RUNX2, SEMA3C, SERINC1, SFXN3, SHC2, SIRPB1, SLC25A15, SLC25A25, SLC35B2, SOX5, STAR, TBC1D9, TCEAL8, TGFB2, TIRAP, TJP1, TMC8, TMEM144, TNNC1, TTC13, TUBD1, UFSP2, ULK2, USP13, USP45, VARS1, VGF, VGLL1, ZC3H12B, ZFP3, ZNF550

Column: NIHMS263168-supplement-3.pdf-916-WISP2
Caption: genes in WM262 cells, whereas there is minimal binding in WM451Lu cells (Fig. 3c, **Supplementary Tables 1**)
Genes (98): ARID3C, ARL15, ATAD2B, AXL, BCL6, BLM, BNIP2, CCNG1, CFAP53, CHD4, CIB4, CORO6, DSCC1, DTNB, ERAP1, FNDC8, FOXN1, FYN, GARIN6, GMPR, GNAI3, GNB4, GSR, GZMB, HAS2, HAVCR2, KCNMB2, KCNQ5, KY, LIG4, LMX1B, LPCAT2, LPO, MAP3K2, MCM4, MYBBP1A, NCALD, NFIX, NGFR, NXPH3, OR2Z1, ORMDL2, PCDHGA1, PCDHGA10, PCDHGA11, PCDHGA12, PCDHGA2, PCDHGA3, PCDHGA4, PCDHGA5, PCDHGA6, PCDHGA7, PCDHGA8, PCDHGA9, PCDHGB1, PCDHGB2, PCDHGB3, PCDHGB4, PCDHGB5, PCDHGB6, PCDHGB7, PCDHGC3, PCDHGC4, PCDHGC5, PCSK1N, PDYN, PFN2, PLSCR3, PLTP, PPP2R1B, PRKAR1B, PSEN2, PTH, PTPN18, PTPN3, RPL31, RTCB, RUSC1, RXRG, SCOC, SERPINI1, SLC11A2, SLC27A3, SLC2A8, SLC35G1, SNX7, SOX6, STRIP2, TANC1, TDRD7, TMEM185A, TMEM70, TMEM74B, TRAF5, USP35, YKT6, ZFAND6, ZNF791

Column: NIHMS263168-supplement-3.pdf-917-RPS15
Caption: genes in WM262 cells, whereas there is minimal binding in WM451Lu cells (Fig. 3c, **Supplementary Tables 1**)
Genes (97): ABCB6, ABRACL, ADGRG7, AP3B2, APPBP2, BAALC, BACH2, BIRC3, BORCS5, C1orf210, C1orf52, CACNA1H, CAPN3, CASP7, CBR1, CDC14A, CDKN3, CHSY3, CLEC4A, CLIC1, CLNS1A, CLRN3, COL24A1, CPLANE1, CREB3, DAAM2, DHFR, EFHC1, ELMO2, FBXL7, FKBP9, FRK, G3BP1, GABRA3, GANC, GFM2, GOT1, GPD1L, H2AC21, HDHD2, HSPB6, HYCC2, IHH, ITGB7, KCTD20, MAGEA4, MAPK13, METTL3, MGST2, MRPS9, NAV2, NDUFAF7, NUFIP2, OLFM2, OSBPL10, P2RX7, PBK, PDSS1, PHKA1, PKP3, PMEPA1, PRDX4, PREX1, PRKAA2, PTK2B, PTTG2, RAD54L, RASGRP3, RBM25, REC8, RND2, RPN1, RPP40, RRAS, S100A14, SAFB2, SCAPER, SEMA5A, SERPINA3, SLCO5A1, SMIM19, SRGAP1, SSR4, STPG1, TMEM139, TMEM168, TMEM38B, TNS3, TPPP2, TPST1, TTF2, VPS13A, VSTM4, WDR20, WDR59, YTHDC1, ZNF256

Column: NIHMS263168-supplement-3.pdf-918-IGSF1
Caption: genes in WM262 cells, whereas there is minimal binding in WM451Lu cells (Fig. 3c, **Supplementary Tables 1**)
Genes (97): ABI2, ANXA1, AP4M1, ARHGAP28, ASB13, ATG4B, B3GNT8, BHMT, CADPS2, CAMTA2, CAPG, CCDC34, CCDC9B, CCL16, CD38, CDH6, CHST6, CNNM1, COG2, COPG2, DCLRE1A, DEFA4, DLEC1, DPCD, DRAXIN, ERGIC1, FKBP11, FSHB, GADD45B, GATA2, GJA10, GK, GPHRA, GPHRB, HLA-DOB, HRH1, HS6ST3, ITPA, JAKMIP2, JAM3, JUNB, KCNIP4, KCTD7, KIAA1549L, KLK14, KNG1, KRT40, LIPG, LRIG2, METTL18, MSC, MXD4, NLGN1, NUDT12, OR6K2, PATZ1, PIK3R3, PLEKHG1, PLEKHO1, PPM1B, PPOX, PRKCQ, PRMT2, RABGEF1, RABGGTA, RAE1, RAN, RASA1, RCOR1, RING1, RNF125, RPL22L1, RRM2, RUMY1, RUMY2, RUNDC1, SCGB1D2, SELL, SH3BP5, SLC37A2, SLC43A1, SLMAP, SNRPF, SPC25, SPRY4, SPZ1, TAMM41, TAP2, TNS1, TOLLIP, TRIM44, TSGA13, USP54, WNT11, WNT16, ZNF135, ZNF30

Column: NIHMS263168-supplement-3.pdf-919-UCN2
Caption: genes in WM262 cells, whereas there is minimal binding in WM451Lu cells (Fig. 3c, **Supplementary Tables 1**)
Genes (96): ABTB3, AGBL5, AKR1E2, AMOTL2, ATP4A, BCL10, CAPZB, CCND1, CCR1, CHCHD6, CNP, CPAP, CUTC, DDX59, DGLUCY, DHRS13, DMBX1, ECD, FADS3, FCGR2A, FCRLA, FGD1, FGD2, FGD4, FGD5, FGFR2, FKTN, FOXB2, FUCA1, GLT8D1, GSTO1, GZMM, H2AC20, HHIP, HNRNPK, HNRNPLL, HSPBP1, JTB, KCTD10, LDHB, LPXN, LRRC28, MBTPS1, MIDN, MMP21, MRFAP1, MRPL19, MRPL27, MTMR4, MYO18B, NAB1, NAGA, NAMPT, NDUFS5, NPM3, OR4K17, OR4X2, OSTM1, P3H3, PCBD1, PCDHB2, PCM1, PER2, PEX2, POLR2A, POLR3G, PPARGC1A, PPTC7, PRDX1, PRKCG, PROKR2, PRR13, R3HDML, RITA1, RRM1, SGSH, SIGLEC14, SIM2, SLC10A6, SLC25A16, SMURF2, SPATA6, SYT9, TAF4B, THOC7, TPRG1L, TRIP13, TSHZ1, TSPAN31, TTC14, TUBA1B, UNC5D, WDR35, YIPF5, ZNF578, ZNF609

Column: NIHMS263168-supplement-3.pdf-920-SLAMF1
Caption: genes in WM262 cells, whereas there is minimal binding in WM451Lu cells (Fig. 3c, **Supplementary Tables 1**)
Genes (98): ABCF2, ACBD3, ADGRD1, ANKRD49, AVPI1, BKGD, BLCAP, BROX, BUB1, C17orf75, CCDC88A, CCL4L1, CCL4L2, CHIA, CNPY2, COL12A1, COX5B, CRTAP, CRYAB, CST9, CTHRC1, DCUN1D2, DGAT2, DMAC1, DNAH7, DOHH, DROSHA, DYNLT2B, ENPP1, EXOSC3, GCN1, GSK3B, GTPBP8, H2BC3, HDGFL3, HES1, HRK, IL21R, INPP4B, ITGB3BP, KLHL6, LRPAP1, LZTS1, MAGOHB, MMP16, MS4A10, MYBPH, NAALADL1, NFIL3, NPPB, NPRL2, NRN1, NTPCR, OLFML1, OXA1L, PGAM1, PGAM4, PHACTR2, PIGM, PKLR, POLR2I, PRKAA1, PROP1, PURB, QPCTL, RANBP3, RND1, RPL29, RPS6KC1, RXFP4, SAR1B, SERINC5, SGSM3, SLC39A3, SMDT1, SMPD2, SNAPIN, SNRPA, SNX4, SPIDR, STAT4, TAPT1, TDRKH, TFDP2, TMEM38A, TTC31, TUBGCP4, VASH2, VAX1, WDFY1, WDR12, WNT7A, XAF1, ZIM3, ZNF114, ZNF217, ZNF350, ZNF559

Column: NIHMS263168-supplement-3.pdf-921-RNASE8
Caption: genes in WM262 cells, whereas there is minimal binding in WM451Lu cells (Fig. 3c, **Supplementary Tables 1**)
Genes (98): ACP5, ACSM3, ADGRF3, AHSP, AMDHD1, APH1A, APOBEC3B, ARMC9, ATP6V1B1, BPNT1, BRSK1, BTBD8, BTBD9, CALCB, CEP57, CKMT2, CLIP4, CNKSR1, CUBN, CYRIB, DDX1, DGCR2, DHRS7C, DMBT1, DNAJB6, DOCK7, EIF2B3, FABP3, FBXL2, FFAR1, FMNL3, FURIN, GJA1, GPR88, GTF2A1, GTF2F2, HAS1, HNRNPR, INIP, KATNAL1, KIF25, KPNA6, LRRCC1, LSMEM1, MAG, MAPK11, MOB3B, MRAS, MRE11, MS4A12, MYL1, NKD1, NOCT, NR1I3, NRBF2, NRP1, OPA1, OR10A7, PACC1, PAK1IP1, PAK6, PLPP3, PMS1, PPA2, PRKCA, PSIP1, PTPRZ1, RBM39, RBMS2, RBSN, REEP4, RFTN2, RGPD6, RUFY1, SACK1A, SCARB1, SCG5, SCGB1A1, SCGB2A2, SCNN1D, SF3A1, SIRAL2, SNX10, SORBS2, SPG7, STARD4, STK38, TAS2R5, TASOR2, TLE6, TOP1, TP53BP2, TYW3, UGT2B10, VEPH1, WDR4, ZNF274, ZNF711

Column: NIHMS263168-supplement-3.pdf-922-LAMP3
Caption: genes in WM262 cells, whereas there is minimal binding in WM451Lu cells (Fig. 3c, **Supplementary Tables 1**)
Genes (58): ACSM2A, ACSM2B, ACTA2, ALOX12B, AMELX, AP3M2, BLOC1S1, C9orf85, CBX1, CCL1, CLN5, CNOT1, CRELD1, DHRS4, DHRS4L2, FAM124B, FAM133B, FNIP1, GCNT2, GGT7, GINS2, GPR180, GRSF1, H2AC25, H2BC9, H4C14, H4C15, IL11, ITK, ITPK1, LCE1A, LCT, LSG1, MBOAT2, MESD, MMP3, MSANTD2, MYSM1, NAA11, NCAPH, OLIG3, OR1S1, PLD2, PXYLP1, RAPGEF3, RHPN1, RPA2, RTKN, SENP6, SETD9, SUMF2, TNFSF10, TRIM14, TUFM, U2AF1, UBE2E3, VDAC3, VPS53

Column: NIHMS263168-supplement-3.pdf-925-Position
Caption: genes in WM262 cells, whereas there is minimal binding in WM451Lu cells (Fig. 3c, **Supplementary Tables 1**)
Genes (34): ARHGEF15, ATP5PF, BAG6, C12orf57, C2, C3, C4A, C5, C6, C6orf47, C7, C9, CD80, CENPX, CLIC1, DIO2, DIO3, ENPP3, F10, F2, F3, F5, F7, F8, F9, GPANK1, MAB21L3, MSH5, NDUFA2, PLEKHM1, PRB3, SEMA4D, TWF1, UBA7
